Paper: PMC9085976
Gene lists read by software from the paper's tables and supplementary files (Rummagene). Names were converted to human gene symbols, whatever the organism studied; row order is not kept.

Column: v1.xml-Table_1-Geneb
Genes (14): A1BG, ARHGAP15, EEF2K, EXOC2, FRK, FTO, KCNH7, NRG3, PCDH9, SPTLC1, TAP1, TAS2R31, ULBP3, ZMYM4

Column: v1.xml-Table_2-Genea
Genes (17): ADGRA2, ARHGAP5, CAPRIN2, CENPP, FER1L6, LENG1, LIPC, LPCAT2, LTBP2, OMD, SEMA3G, SPTLC1, TEKTIP1, TUBAL3, TUFT1, ULBP3, ZMYM4
